Gene lists read by software from the paper's tables and supplementary files (Rummagene). Names were converted to human gene symbols, whatever the organism studied; row order is not kept.

Genes (1821): AACS, AAK1, AARS1, AASDH, ABCA1, ABCA3, ABCA5, ABCB8, ABCB9, ABCD4, ABHD18, ABI2, ABLIM1, ABR, ACACA, ACAP3, ACBD4, ACBD6, ACER3, ACOT11, ACOT6, ACOT8, ACSL3, ACSS2, ACTL6A, ACTN4, ACTR1A, ACTR3B, ACTR5, ACYP2, ADAM10, ADAM22, ADAM32, ADAM9, ADARB2, ADCY1, ADCY2, ADCY6, ADCY9, ADD1, ADD3, ADGRB3, ADGRL1, ADGRL3, ADIPOR2, ADK, ADNP, ADSS2, AEBP2, AFF3, AFF4, AFMID, AGAP1, AGBL4, AGO3, AGTPBP1, AHCYL2, AHDC1, AHI1, AIMP2, AJAP1, AK5, AKAP12, AKAP6, AKAP9, AKIRIN1, AKT2, AKT3, AKTIP, ALDH2, ALMS1, ALS2, AMD1, AMN1, AMZ1, ANAPC16, ANAPC4, ANAPC7, ANK2, ANK3, ANKDD1A, ANKFY1, ANKH, ANKMY2, ANKRA2, ANKRD13C, ANKRD13D, ANKRD17, ANKRD24, ANKRD26, ANKRD28, ANKRD30BL, ANKS1A, ANKS1B, ANO5, AOPEP, AP1M1, AP1S1, AP1S2, AP2B1, AP3B2, AP3D1, AP5B1, APBB2, APP, APPBP2, APTX, AQP4, ARB2A, ARF4, ARF6, ARFGEF2, ARHGAP23, ARHGAP26, ARHGAP32, ARHGAP35, ARHGAP44, ARHGEF12, ARHGEF3, ARHGEF4, ARID1A, ARID1B, ARID4B, ARIH2, ARL13B, ARL15, ARMC8, ARMC9, ARNT2, ARPP21, ARRB1, ARRDC1, ARSA, ARSD, ASAP1, ASB3, ASCC2, ASH2L, ASIC2, ASPSCR1, ASTN1, ASTN2, ASXL1, ATAD1, ATAD3B, ATE1, ATF2, ATF7IP, ATG10, ATG12, ATG14, ATG7, ATL2, ATM, ATN1, ATOSA, ATP10A, ATP11B, ATP13A2, ATP1A2, ATP1B3, ATP2A2, ATP5F1A, ATP6V0A1, ATP6V1A, ATP6V1C1, ATP8A2, ATP8B2, ATP9A, ATP9B, ATPAF1, ATRNL1, ATXN1, ATXN10, ATXN2, AUH, AUTS2, AZIN2, B3GAT1, B9D1, BAALC, BACE1, BASP1, BAZ2B, BBIP1, BBS12, BBS9, BCAS3, BCKDHB, BCL2L2-PABPN1, BDH1, BDP1, BICRA, BICRAL, BIRC6, BLTP1, BMPER, BMPR2, BPNT2, BPTF, BRAF, BRD1, BRD4, BRI3BP, BRINP3, BRWD1, BSN, BTAF1, BTBD10, BTBD3, BTBD9, BTRC, C10orf90, C11orf42, C11orf58, C1orf159, C22orf23, C2orf80, C6orf136, C8orf44-SGK3, CA5B, CABIN1, CACFD1, CACNA1A, CACNA1B, CACNA1C, CACNA1I, CACNA2D1, CACNA2D3, CACNB2, CACNB4, CACNG3, CACNG8, CADM1, CADM2, CADPS, CADPS2, CALCOCO2, CAMK1D, CAMKK1, CAMKK2, CAMTA1, CAPS2, CASTOR2, CBLN2, CBX7, CBY1, CC2D2A, CCDC136, CCDC192, CCDC28A, CCDC3, CCDC30, CCDC57, CCDC66, CCDC88A, CCND3, CCNH, CCNY, CCSAP, CCSER1, CCT4, CD164, CD22, CDC23, CDC25B, CDC26, CDC34, CDC37L1, CDC42, CDC42BPA, CDC42SE2, CDH10, CDH12, CDH18, CDH2, CDH20, CDH22, CDH9, CDK10, CDK13, CDK19, CDKAL1, CDKL2, CDKL5, CDR2, CDS2, CELF1, CELF2, CEMIP2, CENATAC, CENPC, CEP104, CEP126, CEP164, CEP250, CEP350, CEP95, CERCAM, CERS4, CERS5, CERS6, CFAP36, CFAP70, CFLAR, CGREF1, CHD2, CHD6, CHD9, CHKA, CHL1, CHORDC1, CHRM3, CHST6, CHSY3, CIAO1, CIRSR, CIT, CLASP2, CLASRP, CLDN12, CLIP4, CLK1, CLMN, CLNS1A, CLPB, CLSTN1, CLTC, CLVS1, CMBL, CMIP, CMTM4, CNKSR2, CNN3, CNNM2, CNOT10, CNOT2, CNR1, CNRIP1, CNTN1, CNTNAP2, CNTNAP5, COBL, COG6, COP1, COPB1, COQ4, COX7A2, CPEB3, CPEB4, CPSF2, CPT1A, CRACDL, CRB1, CRLF3, CROCC, CRTC1, CRYL1, CSAD, CSDE1, CSGALNACT1, CSMD1, CSNK1D, CSPG5, CSRNP3, CSRP1, CSTF3, CSTPP1, CTDSPL, CTDSPL2, CTNNA2, CTNND2, CTSA, CTSB, CTSS, CTTN, CUL9, CYP20A1, CYRIA, CYRIB, DAPK1, DAZAP1, DBT, DCAF6, DCAKD, DCLK1, DCLK2, DCUN1D1, DDHD2, DDIT4L, DDTL, DDX1, DDX10, DDX17, DDX46, DEAF1, DENND4A, DENND4C, DENND5A, DENND5B, DENND6A, DESI1, DFFA, DGCR2, DGKB, DGKG, DGKI, DGKZ, DGLUCY, DGUOK, DHX9, DICER1, DIDO1, DIP2A, DIP2B, DIP2C, DISP2, DIXDC1, DKK3, DLG1, DLG2, DLGAP1, DLGAP2, DMAC2L, DMD, DMXL2, DNAAF5, DNAAF9, DNAJB6, DNAJC10, DNAJC2, DNAJC5, DNAJC6, DNHD1, DNM1, DNM1L, DNM2, DOCK1, DOCK3, DOCK4, DOCK5, DPH1, DPP10, DPP6, DPY19L2, DPY19L4, DPYSL2, DPYSL3, DRG1, DSCAM, DSCAML1, DST, DTNA, DTNB, DTWD2, DUSP16, DYNC1H1, DYNC1I1, DYNC1LI2, DYNC2I1, DYNC2LI1, DYNLL1, DYRK1A, DZIP1, ECHDC2, ECT2L, EDEM3, EDIL3, EEIG1, EFCAB13, EHBP1, EIF3A, EIF3B, EIF3E, EIF3K, EIF4G3, ELAVL3, ELF2, ELL2, ELMO2, ELOVL7, EML5, EML6, EMP2, EMSY, ENOX1, ENPP4, ENSA, EP300, EPB41, EPB41L2, EPB41L3, EPB41L4B, EPHA4, EPHA6, EPN2, EPS15, ERBB4, ERBIN, ERC1, ERC2, ERCC4, ESYT2, ETFDH, ETNK1, EVI5, EWSR1, EXOC6, EXOC6B, EXOG, EXOSC10, EXT1, FAF1, FAM110B, FAM120B, FAM13B, FAM168A, FAM169A, FAM171A1, FAM193A, FAM20B, FAM222B, FAM241B, FAM81A, FAM86B1, FAM90A1, FANCL, FAR1, FARP2, FARS2, FASTKD1, FAT3, FBH1, FBXL16, FBXL17, FBXL2, FBXL20, FBXL4, FBXL5, FBXL7, FBXO11, FBXO2, FBXO27, FBXO28, FBXO34, FBXO42, FBXW8, FCGBP, FCHO1, FEM1A, FER, FEZ1, FEZ2, FGF12, FGF13, FGF14, FIGN, FKBP5, FLRT2, FMN1, FMN2, FMNL2, FN3K, FNBP1, FNDC3A, FNIP2, FOCAD, FOXK2, FOXO3, FOXRED2, FRMD4A, FRMD5, FRMPD4, FRRS1L, FRS2, FRYL, FTO, FUT8, FUT9, FXR1, FYTTD1, FZD3, GAB1, GAB2, GABBR2, GABPB2, GABRA2, GABRB2, GABRB3, GALC, GALNT11, GALNT13, GALNT17, GALNT18, GANAB, GANC, GAPVD1, GARNL3, GAS7, GATAD2B, GATD1, GBF1, GCFC2, GDAP1, GFOD1, GGA2, GGCX, GJC1, GK5, GLG1, GLIS3, GLRX3, GM2A, GMCL1, GNA13, GNAI3, GNAO1, GNAQ, GNB1, GNB5, GNL3L, GNPTAB, GNPTG, GOLGA3, GOLGA4, GOLGB1, GOLM2, GOLT1B, GON4L, GOSR1, GPATCH2, GPATCH8, GPBP1, GPHN, GPM6A, GPM6B, GPR107, GPR19, GPT2, GRAMD4, GRIA2, GRIA4, GRID1, GRIK2, GRIK5, GRIN2A, GRIP1, GRM5, GRM7, GRSF1, GSDMB, GSE1, GSK3B, GSTO2, GTF2B, GTPBP6, GYPB, H2AC6, H6PD, HABP4, HACL1, HAGH, HAPSTR1, HBP1, HCN1, HDAC5, HDAC9, HDIP1, HEATR1, HECW1, HECW2, HERC1, HERC4, HFM1, HGSNAT, HIF1A, HIF3A, HIVEP2, HLA-DPB1, HLA-DQB1, HLA-DQB2, HLA-G, HLCS, HMG20A, HMGB1, HMGN1, HNRNPH1, HNRNPM, HOMER1, HPS4, HRH2, HS3ST4, HS3ST5, HS6ST3, HSPA12A, IBA57, ICA1L, ICE2, ICMT, IDH3A, IER5, IFNAR1, IFT122, IFT172, IFT25, IGF1R, IGF2R, IGSF21, IL17RA, IL1RAPL1, IL3RA, ILF3, IMMP2L, ING5, INPP5F, INTS10, INTS11, IQCJ-SCHIP1, IQCK, IQSEC1, IRAK1BP1, ISG20L2, ITCH, ITGA3, ITGA9, ITIH5, ITM2B, ITPK1, ITPKB, JAK1, JAKMIP2, JAM3, JARID2, JDP2, JMJD1C, JMJD6, JMY, KALRN, KANK2, KANSL1, KANSL1L, KAT2B, KAT6A, KAT6B, KATNAL1, KAZN, KBTBD2, KCMF1, KCNAB1, KCNB1, KCNB2, KCNC2, KCND2, KCND3, KCNH1, KCNH7, KCNIP4, KCNJ3, KCNJ6, KCNK1, KCNMA1, KCNMB4, KCNQ2, KCNQ3, KCNQ5, KCTD16, KCTD8, KDM4B, KDM4C, KDM6A, KHDRBS1, KHDRBS2, KHDRBS3, KIAA0232, KIAA1549L, KIF13A, KIF1B, KIF1C, KIF21A, KIRREL3, KLC1, KLHDC1, KLHDC4, KLHL21, KLHL22, KLHL23, KLHL24, KLHL3, KLHL32, KMT2C, KMT2E, KMT5B, KNDC1, KRABD2, KSR2, LARGE1, LARS1, LCA5, LCLAT1, LCMT1, LCOR, LDB2, LDLRAD4, LGR4, LHFPL6, LIMCH1, LINC02210-CRHR1, LINS1, LLPH, LMAN2L, LMF1, LMTK2, LNPK, LONP1, LONRF2, LPGAT1, LPP, LRCH3, LRFN5, LRIG2, LRP1B, LRP4, LRRC37B, LRRC39, LRRC4B, LRRC4C, LRRC7, LRRC8B, LRRFIP2, LRRTM4, LRSAM1, LSAMP, LSM14A, LTBP3, LTO1, LUC7L, LUC7L3, LUZP1, LYST, LZIC, MACF1, MACO1, MACROD2, MADD, MAGED1, MAGI1, MAGI2, MALSU1, MALT1, MAN1A2, MAP1B, MAP2, MAP2K2, MAP2K5, MAP3K2, MAP3K5, MAP4K3, MAP4K4, MAP4K5, MAP7, MAPK1, MAPK10, MAPK14, MAPK8IP3, MAPKAPK5, MAPT, MARCHF1, MARCHF7, MARK2, MARK3, MAST4, MAVS, MBD5, MBNL1, MBTD1, MCF2L, MCPH1, MCTP1, MDGA2, MDM2, MDM4, MDN1, MEAF6, MED12L, MED13, MED13L, MEF2A, MEF2C, MEF2D, METTL14, METTL15, METTL16, METTL22, METTL6, MFN1, MFSD1, MFSD11, MGA, MGAT5B, MGLL, MGST3, MIA2, MIB1, MICAL3, MICU3, MINDY2, MINPP1, MIS12, MKLN1, MKNK1, MKRN2, MKRN2OS, MLIP, MLLT10, MLLT3, MLXIPL, MMACHC, MMP16, MMP17, MNAT1, MON2, MORC3, MORN1, MOSMO, MPHOSPH9, MPPE1, MRAS, MRE11, MROH1, MRPL17, MRPS30, MRPS5, MRTFA, MSI2, MSRA, MTCH1, MTCH2, MTCL2, MTDH, MTG2, MTHFD2L, MTMR12, MTMR3, MTO1, MTSS1, MUC4, MVB12B, MYCBP2, MYH10, MYO5A, MYO6, MYOT, MYSM1, N4BP2L2, NAA16, NAA38, NAA50, NAALAD2, NAF1, NAGPA, NALCN, NALF1, NAP1L1, NAP1L4, NAPB, NAPEPLD, NAV2, NAV3, NAXD, NBAS, NBEA, NCAM2, NCBP1, NCKAP1, NCKIPSD, NCOA1, NCOR2, NDUFA10, NDUFB1, NDUFV3, NEBL, NECTIN3, NEGR1, NEK1, NEK4, NELFA, NELL2, NEMF, NEO1, NETO1, NEURL1, NEUROD2, NF1, NF2, NFAT5, NFIA, NFIB, NFIC, NFX1, NIPA1, NKAIN2, NKAP, NLGN1, NLK, NME5, NOP58, NOVA1, NPAS3, NPEPPS, NPIPA9, NPL, NPM2, NR3C2, NRCAM, NRG1, NRG3, NRXN1, NRXN2, NRXN3, NSD1, NSD2, NSD3, NSF, NSMCE4A, NSRP1, NSUN3, NSUN6, NT5C2, NTM, NTRK2, NTRK3, NUCKS1, NUCLEOLIN, NUMB, NUP133, NUP153, NUP58, NUP93, NUP98, OCIAD1, ODF2L, OGA, OGT, OPCML, OPRL1, OPRM1, OSBP2, OSBPL1A, OSBPL6, OSBPL8, OSTM1, OTOGL, OTUD7B, OXR1, P2RX7, PABIR3, PACS1, PADI2, PAFAH1B1, PAICS, PAIP2, PAM, PAN3, PANK2, PANK3, PAPOLA, PAXBP1, PBX1, PCDH7, PCDH9, PCF11, PCLO, PCM1, PCNX1, PCNX2, PCNX4, PDCD6IP, PDE10A, PDE1A, PDE4B, PDE4D, PDE4DIP, PDE7A, PDP2, PDPR, PDS5A, PDS5B, PDXK, PDZD2, PEX1, PEX26, PEX3, PEX5L, PFKFB3, PFKP, PGGT1B, PGPEP1, PHACTR1, PHACTR4, PHC3, PHF12, PHF14, PHF20, PHLDB2, PHLPP1, PHTF1, PHTF2, PHYHD1, PI4KA, PIAS1, PIAS4, PICALM, PIEZO1, PIK3C2B, PIK3CA, PILRB, PIP4K2A, PIP5K1A, PITPNC1, PKD1, PKD2, PKHD1L1, PKNOX1, PKNOX2, PKP4, PLAC9, PLCB1, PLCL1, PLCXD1, PLD3, PLEKHA5, PLEKHM3, PLPP1, PLSCR1, PLXDC2, PMS1, PNPLA7, POC1B, POGZ, POLDIP3, POLE2, POLR2F, POMZP3, POU2F1, POU6F1, PPA1, PPFIA1, PPFIA2, PPFIBP1, PPIG, PPIH, PPIL2, PPIL4, PPM1E, PPM1H, PPM1K, PPP1R12A, PPP1R12B, PPP1R16B, PPP1R21, PPP1R9A, PPP2R2B, PPP2R2C, PPP2R5A, PPP2R5C, PPP2R5E, PPP3CB, PPP3CC, PPP4R2, PPP4R3A, PPP4R3B, PPP6R2, PPWD1, PRELP, PRICKLE1, PRICKLE2, PRKAG2, PRKAR1B, PRKAR2B, PRKCA, PRKCB, PRKCE, PRKCI, PRKCSH, PRKG1, PRKRIP1, PRPF39, PRPS2, PRPSAP2, PRR14L, PRRC2C, PRSS23, PSEN1, PSIP1, PSMD11, PSMD4, PSME4, PSPC1, PTCH1, PTEN, PTK2, PTPN12, PTPN14, PTPN18, PTPN9, PTPRA, PTPRD, PTPRE, PTPRG, PTPRJ, PTPRK, PTPRN2, PUM2, PUM3, PURG, PWWP3A, PXMP4, QDPR, QPCTL, QTMAN, QTRT1, R3HDM1, R3HDM2, RAB10, RAB11FIP3, RAB1A, RAB2A, RAB2B, RAB3B, RAB6A, RABGAP1L, RAD52, RAD9A, RALGAPA1, RALYL, RANBP3L, RANGAP1, RAP1B, RAP1GDS1, RAP2A, RAPGEF2, RAPGEF4, RAPGEF5, RAPGEFL1, RAPH1, RASAL2, RASGEF1A, RASGEF1B, RASGRF2, RB1CC1, RBAK-RBAKDN, RBBP4, RBBP9, RBFOX1, RBFOX2, RBFOX3, RBM14-RBM4, RBM26, RBM39, RBM5, RBM6, RBPJ, RBX1, RC3H1, RC3H2, RCBTB1, REEP2, RERE, RESF1, REXO4, RFLNB, RFX3, RGL1, RGPD4, RGS12, RGS6, RGS7, RHBDF2, RHBDL2, RHOQ, RHOT1, RIC1, RICTOR, RIMS1, RIMS2, RIN3, RLF, RNF111, RNF138, RNF146, RNF149, RNF157, RNF170, RNF175, RNF213, RNF215, RNF216, RNF24, RNFT2, ROBO2, ROCK2, RORA, RPAIN, RPAP2, RPE, RPH3A, RPL14, RPL28, RPL37, RPL37A, RPP14, RPP30, RPRD1A, RPRD2, RPS27L, RPS6KA2, RPS6KA3, RPS6KA5, RPS6KB1, RPS6KC1, RRP7A, RSPH3, RTCA, RTL6, RTN3, RTN4, RUFY2, RUFY3, RYR2, RYR3, S100PBP, SAMD4B, SAMD8, SANBR, SATB2, SBF2, SCAF11, SCAF8, SCAI, SCAMP5, SCAPER, SCIMP, SCMH1, SCO1, SDHC, SEC14L5, SEC31A, SEC62, SECISBP2L, SELENOO, SELENOP, SELENOW, SEMA4D, SENP6, SEPTIN3, SEPTIN7, SEPTIN9, SERGEF, SERPINI1, SESN1, SESTD1, SETD2, SETD5, SEZ6L, SFI1, SFMBT2, SFXN5, SGK1, SGMS1, SGPL1, SGSH, SH2B1, SH3BGRL, SH3GL3, SH3PXD2A, SHANK3, SHISA9, SHQ1, SIK3, SIL1, SIPA1L1, SIRAL2, SKI, SKP1, SLAIN2, SLC11A2, SLC16A4, SLC18B1, SLC1A2, SLC20A2, SLC22A10, SLC24A2, SLC24A4, SLC25A12, SLC25A16, SLC25A29, SLC25A3, SLC25A38, SLC25A53, SLC26A2, SLC29A2, SLC2A13, SLC30A6, SLC30A9, SLC35B4, SLC35F1, SLC35F3, SLC35F5, SLC38A11, SLC39A10, SLC39A11, SLC41A2, SLC44A1, SLC44A5, SLC4A10, SLC4A4, SLC4A8, SLC60A2, SLC6A11, SLC6A15, SLC8A1, SLC8A2, SLC9A6, SLC9B2, SLCO3A1, SLCO5A1, SLF1, SLF2, SLMAP, SMARCA5, SMYD3, SMYD5, SNAI3, SNAPC3, SNF8, SNRPN, SNTG1, SNX1, SNX14, SNX21, SNX22, SOBP, SORBS1, SORBS2, SORCS3, SORT1, SOS1, SOS2, SPACA6, SPAG16, SPAG9, SPARCL1, SPATA7, SPDYE3, SPECC1, SPEN, SPG7, SPIDR, SPIN1, SPIRE1, SPOCK1, SPOP, SPPL2A, SPPL3, SPRYD7, SPTAN1, SPTBN2, SPTBN4, SRCIN1, SREBF2, SRGAP3, SRP54, SRPK2, SRRM3, SRRM4, SS18, SS18L1, SSBP2, SSH2, SSR3, ST6GALNAC3, ST6GALNAC5, STAG1, STAMBPL1, STK25, STK39, STK4, STRBP, STRN3, STRN4, STX2, STX7, STXBP1, STXBP5L, SUPV3L1, SUZ12, SV2B, SYAP1, SYN2, SYNDIG1, SYNE1, SYNGR1, SYNJ2, SYT1, SYT11, SYT9, TAB2, TACC1, TAF15, TAF1D, TAF6, TAFA1, TAFA2, TAMM41, TANC2, TAOK1, TASOR, TASOR2, TASP1, TAX1BP1, TBC1D13, TBC1D23, TBC1D5, TBCD, TBCK, TBL1XR1, TCAIM, TCF12, TCF4, TENM2, TENM3, TENT2, TEP1, TERF2IP, TESPA1, TEX10, TEX14, TFCP2, TFDP2, TFE3, TFRC, TGOLN2, THRA, THRAP3, THRB, THUMPD3, TIAL1, TIAM2, TIMM50, TIMM9, TIRAP, TJP1, TLK2, TM9SF4, TMCC1, TMED10, TMEM108, TMEM116, TMEM120B, TMEM130, TMEM132B, TMEM132D, TMEM144, TMEM14A, TMEM165, TMEM178B, TMEM184B, TMEM232, TMEM242, TMEM25, TMEM268, TMEM41B, TMEM59, TMEM65, TMF1, TMOD3, TMPRSS5, TMTC2, TNFRSF10B, TNIK, TNPO1, TNRC18, TNRC6A, TNRC6B, TNRC6C, TOM1L1, TOM1L2, TOP3A, TOP6BL, TOR1B, TPCN1, TPPP, TPST1, TRA2A, TRAF3IP2, TRANK1, TRAP1, TRAPPC5, TRAPPC6B, TRAPPC8, TRHDE, TRIM33, TRIM4, TRIM56, TRIM69, TRIM9, TRIP12, TRIP4, TRMT11, TRMT61B, TRMT9B, TRPC4AP, TRPM7, TRPS1, TSC1, TSC22D1, TSGA10, TSLIG1, TSLIG3C, TSPAN14, TTBK2, TTC17, TTC28, TTC3, TTC5, TTC7B, TTC9C, TTLL7, TULP4, UBAP1L, UBE2B, UBE2D3, UBE2E2, UBE2E3, UBE2H, UBE2K, UBE2N, UBE2R2, UBE3A, UBE3C, UBE4B, UBP1, UBQLN1, UBR1, UBR3, UBR5, UBXN7, UGGT1, UGGT2, ULK1, ULK2, UNC13A, UNC5C, UNC5D, UNC79, UNK, UPF2, UPF3A, UQCC1, USP14, USP15, USP22, USP33, USP34, USP45, USP47, USP48, USP54, USP9Y, UTY, VAMP4, VAPA, VAPB, VASH1, VCAN, VEZT, VOPP1, VPS13A, VPS13C, VPS29, VPS35L, VPS36, VPS45, VPS51, VPS8, VPS9D1, VSIG10, VSNL1, VTI1A, VWA8, VWC2L, WAC, WAPL, WASF1, WASHC2A, WASHC3, WDFY3, WDPCP, WDR17, WDR20, WDR26, WDR7, WDR73, WDSUB1, WIPI1, WNK1, WNK2, WNT5B, WWOX, WWP1, XIAP, XKR4, XKR6, XPA, XPNPEP3, XRN1, YAF2, YARS1, YPEL1, YWHAG, ZBTB16, ZBTB35, ZBTB4, ZBTB41, ZC3H14, ZC3H6, ZC3H8, ZCCHC7, ZDHHC11B, ZDHHC14, ZER1, ZFAND3, ZFPM1, ZFR, ZFX, ZFYVE26, ZFYVE28, ZHX2, ZMYM2, ZMYM4, ZMYND11, ZMYND8, ZNF100, ZNF101, ZNF135, ZNF138, ZNF140, ZNF142, ZNF148, ZNF169, ZNF234, ZNF235, ZNF248, ZNF250, ZNF251, ZNF254, ZNF264, ZNF268, ZNF292, ZNF318, ZNF320, ZNF33A, ZNF346, ZNF383, ZNF385B, ZNF415, ZNF43, ZNF44, ZNF451, ZNF461, ZNF462, ZNF483, ZNF486, ZNF497, ZNF506, ZNF517, ZNF518A, ZNF529, ZNF532, ZNF536, ZNF559-ZNF177, ZNF562, ZNF566, ZNF586, ZNF609, ZNF610, ZNF611, ZNF620, ZNF621, ZNF626, ZNF638, ZNF644, ZNF652, ZNF674, ZNF680, ZNF69, ZNF701, ZNF708, ZNF710, ZNF714, ZNF718, ZNF721, ZNF736, ZNF737, ZNF738, ZNF782, ZNF785, ZNF790, ZNF84, ZNF846, ZNF853, ZNF875, ZNF891, ZNF91, ZNF92, ZNG1B, ZRANB1, ZSWIM1, ZSWIM6, ZSWIM7, ZZZ3
Column: ALZ-21-e70452-s002.xlsx-Table_S2-Unnamed_6

Genes (1326): A1BG, AAK1, ABCA10, ABCA5, ABHD2, ABI1, ABLIM1, ABLIM2, ABRAXAS1, ACADM, ACBD7, ACER3, ACOT11, ACOT9, ACSL3, ACTN4, ACTR3B, ACYP2, ADAM19, ADAM20, ADAM22, ADAM23, ADAM9, ADD1, ADD2, ADD3, ADGRB3, ADGRL3, ADK, ADSS2, AEBP2, AFF1, AFF3, AFF4, AGBL4, AGFG1, AGTPBP1, AHCTF1, AHCYL2, AHI1, AHNAK2, AIG1, AKAP10, AKAP6, AKAP9, AKIRIN1, AKT3, ALDH4A1, AMN1, AMZ2, ANAPC16, ANAPC4, ANAPC5, ANAPC7, ANK2, ANK3, ANKDD1A, ANKH, ANKIB1, ANKRD10, ANKRD17, ANKRD28, ANKRD36, ANKRD36B, ANKRD42, ANKS1B, ANO5, AP1M1, AP4S1, AP5B1, APOOL, APP, ARAP2, ARFGEF2, ARHGAP21, ARHGAP32, ARHGAP39, ARHGAP44, ARHGEF12, ARHGEF26, ARID1B, ARID4B, ARIH1, ARIH2, ARK2N, ARL14EP, ARL15, ARL17B, ARMH4, ARNT2, ARPC2, ARPP21, ARSA, ASAH1, ASB3, ASIC2, ASXL1, ASXL2, ATAD3B, ATCAY, ATG14, ATM, ATP11B, ATP1B1, ATP2B1, ATP2C1, ATP5F1A, ATP6V0A1, ATP6V1A, ATP6V1H, ATP8A2, ATRNL1, ATXN2, ATXN3, AUTS2, AVL9, B3GAT1, B3GLCT, BAALC, BASP1, BBIP1, BCAS4, BCKDHB, BCL2, BCL2L13, BDP1, BEAN1, BGN, BICD1, BMAL2, BMP2K, BMP8A, BMPR2, BPNT1, BPTF, BRAF, BTBD10, BTBD3, BTBD9, BTD, C10orf90, C11orf58, C15orf61, C17orf75, C19orf12, C1orf159, C3orf38, C3orf49, CA8, CABIN1, CABP1, CACNA1A, CACNA1C, CACNA2D1, CACNA2D3, CACNB2, CACNB4, CACNG7, CACNG8, CADM2, CADPS, CADPS2, CAMK1D, CAMK2B, CAMSAP2, CAPS2, CBLN2, CBR4, CCAR1, CCDC180, CCDC28A, CCDC7, CCDC88A, CCKBR, CCNY, CCPG1, CCSER1, CD164, CD22, CD46, CDC14B, CDC25B, CDH10, CDH12, CDH18, CDH2, CDH20, CDH4, CDH9, CDK10, CDK13, CDK17, CDK19, CDK8, CDKL2, CDR2, CECR2, CELF1, CELF2, CELF4, CENATAC, CENPC, CEP104, CEP70, CEP97, CERS4, CERS5, CERS6, CFAP36, CHD2, CHD6, CHKA, CHL1, CHORDC1, CHST6, CHSY3, CHTOP, CIBAR1, CLASP1, CLASP2, CLHC1, CLIP2, CLIP4, CLNS1A, CLPB, CNKSR2, CNNM2, CNR1, CNRIP1, CNTN1, CNTN5, CNTNAP2, COP1, COPB1, COQ4, COQ6, COX4I1, COX6C, CPE, CPEB2, CPEB4, CPM, CPNE5, CRACDL, CRLF3, CRYL1, CSDE1, CSMD1, CSMD3, CSNK1A1, CSNK1D, CSRNP3, CSRP1, CTNNA1, CTNNA2, CTNND2, CTSB, CTTNBP2, CWF19L1, CYP20A1, CYP4X1, CYRIB, DAAM2, DAP3, DAZAP1, DCAF16, DCLK1, DCUN1D1, DDHD2, DDX10, DEAF1, DENND10, DENND5A, DGKB, DGKI, DHTKD1, DIDO1, DIP2B, DLG1, DLG2, DLGAP1, DLGAP2, DMD, DMTF1, DMTN, DNAJB6, DNAJC2, DNAJC24, DNAJC5, DNM1, DNM2, DOCK10, DOCK3, DOCK4, DPH1, DPP10, DPP6, DPP7, DPY19L2, DPYD, DPYSL2, DSCAM, DSCAML1, DST, DTNA, DTWD2, DUSP19, DYNC1I1, DYNC1I2, DYNC2I1, DYNC2LI1, DYRK1A, EDIL3, EFCAB13, EFNA5, EFR3A, EID2B, EIF2B1, EIF3I, EIF3K, EIF4E, EIF4G3, ELAPOR1, ELF2, ELL2, ELMOD3, ELN, ELOC, ELP2, EMC1, EML6, EMP2, ENOSF1, ENPP4, ENSA, EP300, EPB41, EPB41L2, EPB41L5, EPC1, EPHA4, EPS15, ERBIN, ERC2, ETFDH, EXOC4, EXOC5, EXOSC10, EXT1, EXT2, FAIM2, FAM135A, FAM13B, FAM13C, FAM168A, FAM171A1, FBXL16, FBXL17, FBXL2, FBXL20, FBXO11, FBXO34, FBXO42, FBXO9, FCHO2, FCHSD2, FDFT1, FECH, FGF12, FGF13, FGF14, FKBP3, FKBP5, FLRT2, FMN1, FMN2, FMNL2, FNBP1, FNDC3A, FOCAD, FOXG1, FOXO3, FRAS1, FRMD4A, FRMD4B, FRMD5, FRMPD4, FRRS1L, FRYL, FSTL4, FUBP3, FUT8, FUT9, FYTTD1, GAB1, GABARAPL1, GABBR1, GABPB2, GABRA1, GABRA2, GABRB1, GABRB2, GABRB3, GABRD, GABRP, GAL3ST1, GALK2, GALNT18, GANAB, GAP43, GAPVD1, GARNL3, GCFC2, GDAP1, GFOD1, GFRA1, GGA2, GGCX, GIGYF1, GIGYF2, GIPC1, GIPC2, GJC1, GK5, GLCCI1, GLRA3, GLRX2, GLUD1, GMCL1, GNA13, GNAI1, GNAQ, GNB5, GNL3L, GNPTG, GOLGA3, GOLGA4, GOLGA8N, GPATCH8, GPBP1L1, GPHN, GPI, GPM6A, GPM6B, GPR137C, GPRIN3, GRAMD4, GRIA1, GRIA2, GRIA3, GRIA4, GRID1, GRIK2, GRIN2A, GRIN2B, GRIP1, GRK3, GRK4, GRM5, GRM7, GRSF1, GSAP, GSPT1, GSTA4, GTF2H5, GTF3C1, HADHB, HAPLN4, HAPSTR1, HAUS2, HCN1, HECTD4, HECW1, HECW2, HERC1, HERC2, HIF3A, HINT1, HIPK3, HIVEP2, HLA-DPB1, HLA-DRB1, HLTF, HMG20A, HMGB1, HNRNPC, HNRNPH1, HNRNPU, HOMER2, HP1BP3, HPRT1, HS6ST3, HSPA12A, HSPD1, HTR2C, HTR5A, HUNK, HYCC2, IBTK, ICA1L, ICE2, IFIT5, IFT22, IGF1R, IGFBP5, IL1RAPL1, IL3RA, IMPA1, INTS10, INTS11, IPO9, IQCJ-SCHIP1, IQCK, IQGAP1, ITPKB, ITPR2, JAK1, JAKMIP2, JAM3, JAZF1, JMJD1C, JMY, KALRN, KANSL1, KAT6B, KAT7, KAT8, KATNBL1, KAZN, KBTBD11, KCNC2, KCNH7, KCNIP4, KCNMA1, KCNMB4, KCNQ2, KCNQ3, KCNQ5, KCNT1, KCTD16, KCTD3, KCTD8, KHDRBS2, KHDRBS3, KIAA0319, KIAA1549L, KIAA1958, KIDINS220, KIF13A, KIF1B, KIF1C, KIF3A, KIF5C, KLHDC10, KLHL3, KLHL32, KLHL42, KMT2C, KMT2E, KPNA1, KPNA4, KRABD2, LARGE1, LARS1, LATS1, LCLAT1, LCOR, LDB1, LDB2, LDLRAD4, LETM1, LHFPL6, LIMCH1, LINC02210-CRHR1, LINGO1, LNPK, LNX2, LONP2, LONRF2, LPGAT1, LRCH3, LRFN5, LRP1B, LRP2BP, LRRC34, LRRC37B, LRRC4C, LRRC7, LRRFIP1, LRRFIP2, LRRTM4, LSAMP, LSM11, LSM14A, LTO1, LUC7L, LYST, LZTS2, MAGI2, MALSU1, MALT1, MAN1A2, MAN1C1, MAP2, MAP2K5, MAP3K5, MAP4K3, MAP4K4, MAP4K5, MAP7, MAP9, MAPK10, MAPK4, MAPK8, MAPK8IP3, MAPRE2, MAPT, MARCHF7, MARK2, MARK3, MBD3, MBD5, MBIP, MBNL1, MBNL2, MCCC1, MCPH1, MDGA2, MDM2, MDM4, MEAF6, MED15, MED18, MED21, MEF2A, MEF2C, METTL6, MFN1, MFSD11, MGST1, MIB1, MICAL3, MICU1, MICU2, MIS12, MLIP, MLLT10, MMP16, MNAT1, MON2, MORC2, MORF4L1, MORN1, MPHOSPH6, MPP2, MRAP2, MROH1, MRPL17, MRPL42, MRPS30, MSANTD3-TMEFF1, MSH2, MSI2, MSRA, MTCH2, MTFMT, MTHFD1, MTMR10, MTMR3, MTMR7, MTPAP, MTR, MTUS1, MTX2, MVB12B, MYCBP2, MYH9, MYO5A, MYSM1, N4BP2L1, N4BP2L2, N4BP3, NALCN, NALF1, NAP1L1, NAP1L4, NARF, NAV2, NAV3, NBAS, NBEA, NBPF12, NCAM1, NCAM2, NCBP1, NCKAP1, NCOA1, NCOR2, NCR3LG1, NDFIP2, NDST1, NDUFAF5, NDUFB1, NDUFS1, NDUFV3, NEBL, NECAB1, NECAB2, NEDD9, NEGR1, NELFA, NELL2, NEMF, NEO1, NETO1, NEURL1, NF1, NFAT5, NFIA, NFX1, NIN, NIPA1, NKAIN2, NKTR, NLGN1, NLGN4Y, NLK, NOL10, NOL9, NOP58, NOPCHAP1, NOVA1, NPAS3, NPL, NPLOC4, NPTX1, NR3C2, NRCAM, NRG3, NRP1, NRXN1, NRXN3, NSD2, NSD3, NSUN4, NT5C2, NTM, NTRK2, NUCB2, NUMB, NUP133, NUP155, NUP43, NUP58, OCIAD1, ODF2L, OGA, OGDH, OLA1, OLFM3, OPCML, ORC2, OSBP2, OSBPL11, OSBPL1A, OSBPL8, OSGEP, OSTF1, OXR1, P2RX7, PAAF1, PAFAH1B1, PAK1, PALM2AKAP2, PAN3, PCCB, PCDH7, PCDH9, PCDHB9, PCNX2, PDCD5, PDE1A, PDE4B, PDE4D, PDE8A, PDP2, PDS5A, PDXDC1, PDZD2, PDZD7, PEX1, PEX26, PEX3, PEX5L, PFKP, PGGT1B, PHACTR1, PHACTR3, PHACTR4, PHC3, PHF14, PHF3, PHF7, PI4KA, PIAS4, PICALM, PIK3C2A, PIP4K2A, PIP5K1A, PITPNC1, PKHD1L1, PKNOX1, PLA2G4C, PLCB1, PLCL1, PLEKHA1, PLEKHA5, PLEKHM3, PLPP1, PLSCR1, PM20D2, PNISR, POGZ, POLK, POLR2F, POM121C, POU2F1, POU6F1, PPA2, PPFIA2, PPFIBP1, PPM1E, PPM1K, PPM1L, PPP1CB, PPP1R12A, PPP1R9A, PPP2R1B, PPP2R2B, PPP2R5C, PPP3CA, PPP3CB, PPP4R3B, PPP6R2, PPP6R3, PRAG1, PRDM2, PREPL, PREX2, PRICKLE2, PRKAG2, PRKCB, PRKCE, PRR14L, PRRC2C, PRUNE2, PSD3, PSEN1, PSMD11, PSME4, PSMG4, PSPC1, PSPH, PTBP2, PTCD3, PTK2, PTN, PTPN18, PTPN4, PTPRD, PTPRE, PTPRG, PTPRK, PTPRN2, PUM2, PUM3, PURG, PUS10, PWWP2A, PWWP3A, PXK, QDPR, QKI, QRICH1, QTRT1, R3HDM1, R3HDM2, RAB10, RAB11FIP3, RAB1A, RAB2B, RAB3GAP1, RAB3GAP2, RAB5A, RABEP1, RABL2A, RAD52, RALGAPA1, RALYL, RAMP1, RANBP3L, RAPGEF2, RAPGEF4, RAPGEF5, RAPGEFL1, RASA1, RASA2, RB1CC1, RBBP4, RBFOX1, RBFOX2, RBFOX3, RBM26, RBM39, RBM4, RBM41, RBM5, RBM6, RCN2, RCOR3, RERE, REV1, REXO1, RFC5, RFX3, RGS17, RGS4, RGS6, RGS7, RHOA, RICTOR, RIMS1, RIMS2, RNF114, RNF115, RNF130, RNF144A, RNF149, RNF175, RNF19A, RNF220, RNFT2, RO60, ROBO2, RORA, RPAP2, RPE, RPL27, RPL34, RPL37, RPP14, RPP30, RPRD2, RPS6KA2, RPS6KA5, RRP36, RRP7A, RSPH3, RSPRY1, RSRC2, RTN3, RTN4, RUFY2, RUNDC1, RYR2, SACM1L, SACS, SAMD12, SANBR, SAR1A, SATB2, SCAF11, SCAF8, SCAMP5, SCAPER, SCD5, SCIMP, SDHC, SEC14L5, SEC63, SELENOO, SEMA4B, SENP6, SEPTIN2, SEPTIN7, SERGEF, SERINC3, SERPINI1, SESN1, SETD3, SETDB2, SF3B3, SFXN5, SGIP1, SGK1, SGSM1, SH2B1, SH3GL2, SH3GL3, SHE, SHISA9, SHOC1, SHTN1, SIK3, SIPA1L1, SIRT2, SIRT5, SLC14A1, SLC15A2, SLC16A7, SLC1A2, SLC1A3, SLC20A1, SLC20A2, SLC24A2, SLC25A11, SLC25A12, SLC25A16, SLC25A3, SLC26A3, SLC27A1, SLC30A9, SLC31A2, SLC35D4, SLC35F1, SLC35F5, SLC39A10, SLC44A1, SLC46A3, SLC4A10, SLC4A7, SLC4A8, SLC6A1, SLC8A1, SLC9A6, SLCO3A1, SLF2, SLITRK5, SMARCA5, SMIM19, SMU1, SMYD3, SNAI3, SNAP25, SNCA, SNED1, SNTG1, SNX1, SNX12, SNX19, SNX21, SNX22, SNX24, SOBP, SORBS1, SORCS1, SORT1, SOS1, SOX13, SPAG9, SPATS2, SPECC1, SPEN, SPG11, SPIN1, SPOCK1, SPOCK3, SQSTM1, SRFBP1, SRP19, SRPK1, SRPK2, SSBP2, SSBP3, SSH2, ST13, ST3GAL2, ST6GAL2, STAG1, STAG3, STAMBPL1, STEEP1, STK11, STK35, STMP1, STON2, STOX2, STX2, STX4, STXBP1, STXBP5, STXBP5L, SUCLG2, SULT1A1, SUMF1, SUPT3H, SUPV3L1, SV2B, SVOP, SYAP1, SYCP2, SYN2, SYNE1, SYNJ1, SYP, SYT1, SYT11, TAF15, TAF1D, TAF6, TAFA1, TAFA2, TANC2, TAOK1, TASOR2, TBC1D1, TBC1D12, TBC1D22A, TBL1XR1, TCEAL3, TCF12, TCP11L1, TECPR2, TECR, TENM2, TEX10, TF, TFDP2, TGOLN2, TGS1, THRA, TIAM2, TIMM29, TIMM50, TJP1, TLK2, TMCC1, TMCO1, TMED4, TMEM132B, TMEM144, TMEM14A, TMEM165, TMEM178B, TMEM232, TMEM41B, TMF1, TMOD3, TNIK, TNPO1, TNRC6A, TNRC6B, TNRC6C, TOM1L2, TOP1, TOP6BL, TOR1AIP1, TOR1AIP2, TPCN2, TPST1, TRAF3, TRAPPC3, TRAPPC5, TRAPPC8, TRHDE, TRIM26, TRIM37, TRIM58, TRIM9, TRMT11, TRMT2B, TRMT9B, TRPM7, TRPS1, TSC1, TSC22D1, TSLIG1, TSPAN3, TTBK1, TTBK2, TTC17, TTC19, TTC39B, TTC5, TTC7B, TTC9C, TTLL7, TUBGCP5, TVP23A, TXNL1, TYRO3, UBA2, UBE2B, UBE2E2, UBE2H, UBE2K, UBE2R2, UBE3A, UBE4B, UBL3, UBR2, UBR3, UBR5, UBXN2A, UBXN2B, UBXN4, UCHL1, UCK2, UFSP2, UGGT2, ULK2, UNC5D, UNC79, UNKL, UPF3A, USP22, USP31, USP34, USP45, USP47, USP54, USP9Y, UTP23, UTY, VAMP4, VEZF1, VIPR1, VMP1, VOPP1, VPS13C, VPS35L, VPS53, VPS8, VSNL1, VTI1A, WAC, WDFY3, WDPCP, WDR82, WIPF2, WNK1, WNK2, WNT5B, WSB1, WSB2, WWP1, XKR6, XPO1, YAF2, YEATS2, YIPF4, YJU2B, YME1L1, YPEL1, ZBTB16, ZBTB4, ZBTB44, ZC3H14, ZC3H6, ZCCHC7, ZDHHC14, ZFAND1, ZFC3H1, ZFP14, ZFP30, ZFP36L1, ZFP36L2, ZFR, ZFYVE16, ZFYVE9, ZMYND11, ZNF121, ZNF138, ZNF169, ZNF235, ZNF248, ZNF254, ZNF280D, ZNF292, ZNF318, ZNF329, ZNF331, ZNF335, ZNF337, ZNF33B, ZNF346, ZNF347, ZNF354C, ZNF382, ZNF415, ZNF429, ZNF431, ZNF432, ZNF439, ZNF44, ZNF480, ZNF483, ZNF487, ZNF500, ZNF506, ZNF527, ZNF529, ZNF554, ZNF557, ZNF586, ZNF609, ZNF626, ZNF638, ZNF639, ZNF680, ZNF681, ZNF701, ZNF708, ZNF710, ZNF714, ZNF717, ZNF718, ZNF721, ZNF737, ZNF764, ZNF780B, ZNF84, ZNF846, ZNF91, ZSWIM6, ZZZ3
Column: ALZ-21-e70452-s002.xlsx-Table_S3-Unnamed_6

Paper: PMC12238832 (part 1 of 11)
